Gene lists read by software from the paper's tables and supplementary files (Rummagene). Names were converted to human gene symbols, whatever the organism studied; row order is not kept.

Genes (8): AHRR, F2RL3, GPT2, MRTFA, PRSS23, SH3PXD2A, TRIM31, TSPAN18
Column: biomolecules-14-00662.nxml-Table_3-Gene

Genes (13): AHRR, ANPEP, GFI1, GNA12, HIVEP3, ITGAL, NBL1, PPT2, PRRT1, PRSS23, SLC1A5, SMIM3, VARS1
Column: biomolecules-14-00662.nxml-Table_4-Gene

Paper: PMC11201877
